Source: Rummagene, which extracts columns of genes from supplementary tables. Genes are given as human symbols even where the study used another organism, and not in the table's order.

Genes (19): CCL11 CCL2 CCL3 CCL5 CSF2 CSF3 CXCL10 CXCL8 IFNG IL10 IL15 IL17A IL1B IL1RN IL2 IL4 IL6 IL9 TNF
Column: mmc1.docx-0-Gene_Symbol

Paper: PMC12304716
